Paper: PMC7468876
Source: Rummagene, which extracts columns of genes from supplementary tables. Genes are given as human symbols even where the study used another organism, and not in the table's order.

Column: nutrients-12-02386.nxml--Symbol
Caption: highest number of indexed molecules was ‘ILK signalling’ (Figure 2), with sixteen proteins annotated (**Table 2**)  Proteins listed in the four canonical pathways with statistically significant z-scorePTPAVIMITGB1CDC42MYH9MYL6NACAPARVACFL1ACTBCTNNB1MYL9CFL2PPP1R12AFLNCFN1ACAA2HADHHADHBHADHACSMDH2OGDHDLSTRAC1COL6A2COL6A3COL6A1TLN1COL12A1COL1A2COL1A1
Genes (32): ACAA2, ACTB, CDC42, CFL1, CFL2, COL12A1, COL1A1, COL1A2, COL6A1, COL6A2, COL6A3, CS, CTNNB1, DLST, FLNC, FN1, HADH, HADHA, HADHB, ITGB1, MDH2, MYH9, MYL6, MYL9, NACA, OGDH, PARVA, PPP1R12A, PTPA, RAC1, TLN1, VIM
